Paper: PMC11232388
Source: Rummagene, which extracts columns of genes from supplementary tables. Genes are given as human symbols even where the study used another organism, and not in the table's order.

Column: fimmu-15-1419540.nxml-Table_2-Factor
Genes (5): MASP2, MBL2, FCN1, MASP1, FCN3
